Paper: PMC3817189
Source: Rummagene, which extracts columns of genes from supplementary tables. Genes are given as human symbols even where the study used another organism, and not in the table's order.

Column: pone.0076287.s011.xlsx-probe_sets_in_the_50_CGSs-GeneSymbol
Caption: the BL/DLBCL data sets of Hummel et al. (2006) and Dave et al. (2006) (**File S1**)  Annotation of the probe sets in the 50 CGSs generated in the data set of 364 DLBCL and related mature aggressive B-cell lymphomas other than Burkitt lymphoma. (XLSX)  Click here for additional data file
Genes (470): ABCE1 ABO ACP2 ACTB ADAM10 ADAMDEC1 ADARB1 AGER AIF1 ALMS1 ALPK1 ANAPC10 ANAPC5 ANGPTL2 API5 APOE APOL3 ASAH1 ATF2 ATG5 ATP10B ATP5MC1 ATP5PD ATP6V0E1 ATP6V1B2 ATRX BCL11B BCLAF1 BGN BRCA1 C11orf58 C1QA C1QB C1QBP C1RL C2 C3AR1 C7 CAPG CAPRIN1 CBFB CBX3 CCL21 CCN1 CCN2 CCNA2 CCNB2 CCT6A CD14 CD163 CD164 CD28 CD300A CD3E CD3G CD6 CD72 CD8A CD8B CDC40 CDC45 CDC50A CDC6 CDCA8 CDH11 CEP350 CHCHD3 CLIC2 COL1A1 COL1A2 COL3A1 COL5A1 COL5A2 COL6A3 COPS3 COX5B COX6B1 CPSF6 CPVL CREB1 CREBL2 CRKL CTBP2 CTNND1 CTSB CTSS CXCL10 CXCL9 CXCR6 CYP27A1 CYP2W1 CYP3A4 DAB2 DCN DDX3X DDX3Y DHX15 DHX9 DIMT1 DIP2A DLGAP5 DNAH3 DNAJC4 DPYD DPYSL3 DUSP1 EBNA1BP2 ECT2 EEF1A1 EEF1B2 EEF1G EFEMP2 EIF1AY EIF4A1 EIF4E ELAVL3 ELOB ELOC EMILIN1 ENOPH1 ENPP2 EPB41L3 ESR1 ETF1 EXOC5 FANCI FAP FASLG FBN1 FBXW12 FCER1G FCGR3B FCGRT FGFR1 FN1 FOS FSTL1 FTH1 G3BP2 GABPA GAS1 GAS2L1 GATA3 GEMIN4 GIMAP5 GJA1 GLE1 GLP1R GM2A GNAQ GNAS GNL3 GNLY GNS GOLGA4 GOLGA8A GOLGA8B GP1BB GPNMB GPR171 GZMB GZMH H2AC6 H2AZ1 H2BC12 H2BC5 H2BC9 H3C10 H4C8 HAT1 HAUS2 HCK HLA-A HLA-B HLA-C HLA-DMB HLA-DPA1 HLA-DPB1 HLA-DQA1 HLA-DQB1 HLA-DRA HLA-DRB4 HLA-E HLA-F HLA-G HMGB2 HNMT HNRNPC HNRNPD HSPE1 HUWE1 IFI27 IFI44 IFIT1 IFIT3 IFITM1 IFITM2 IFITM3 IL18 INHBC INPP4B INTS12 ITGA2B ITGAE ITGAV ITGB2 KDM5D KIF2C KLHL24 KPNA2 LAMA4 LAMB1 LAMP2 LAPTM4A LGALS3BP LGMN LILRB2 LILRB4 LOX LPAR1 LRRC40 LUM MAD2L1 MAPRE3 MAT2A MBTD1 MCM3AP MCM4 MDH2 MED1 MFAP2 MMP2 MMP25 MORN1 MRPL11 MRPL12 MRPL3 MRPS22 MRTO4 MS4A4A MT1E MT1F MT1G MT1H MT1HL1 MT1M MT1X MT2A MUC5AC MXRA5 MXRA8 MYH14 MZT2B NBR1 NCAPG NDRG1 NDUFAB1 NDUFB4 NKTR NME1 NOL11 NOP16 NPL NR1H3 NRG1 NUP205 NUP54 NUP88 NUSAP1 OIP5 OPHN1 ORC1 OSTM1 P2RX5 PARVA PBX2 PCOLCE PDE4C PDGFRB PFAS PGF PHB1 PILRA PLA2G2D PLA2G7 PLAAT4 PLEKHA5 PLK4 PLOD2 PLS3 POGZ POLE2 POLR1B POLR2F POLR2H POSTN PPIC PPIG PPP1R12A PPP2CB PRDX2 PRKAR1A PRKCQ PRR11 PRRC2C PSEN1 PSMA6 PSMB3 PSMC5 PSME3 PSME4 PSTPIP2 PTBP3 PTGDS PTGER3 PTPN11 PTTG1IP RAB20 RAB29 RACGAP1 RACK1 RAD21 RAD51 RAN RANBP1 RASSF4 RBPMS RBX1 RCHY1 RECK RGS6 RIOK3 RPL12 RPL13 RPL13A RPL14 RPL15 RPL18 RPL19 RPL23A RPL24 RPL27A RPL29 RPL3 RPL30 RPL32 RPL35 RPL35A RPL37A RPL38 RPL39 RPL4 RPL41 RPL7 RPL7A RPL8 RPL9 RPS13 RPS14 RPS15 RPS15A RPS16 RPS17 RPS2 RPS23 RPS24 RPS27 RPS28 RPS3A RPS4Y1 RPS5 RPS6 RPS9 RPSA RRAS RRM1 RUVBL1 RUVBL2 S100A8 S100A9 SCARB2 SCD5 SCNN1A SDCBP SDHB SECTM1 SERPING1 SH2D1A SH3GL3 SIGLEC1 SIRPG SIRT5 SIT1 SLAMF8 SLBP SLC1A3 SLC22A7 SLC31A2 SLC35E1 SLIRP SNRPE SNRPF SNU13 SOD2 SPAST SPC25 SPEN SPN SRP72 SRRM2 SRSF1 SRSF2 SRSF3 SSBP1 SSR1 STAT1 SULF1 TBXA2R TCAF1 TFAM TGFB1I1 THBS2 THY1 TIMM13 TMEM176A TMEM176B TMOD3 TNPO1 TOMM70 TOR1AIP1 TOX4 TPBG TPM1 TPR TPT1 TRA2B TRAM1 TRIM24 TSN TSR1 TUT1 TWF1 U2SURP UBA2 UBA5 UBA52 UBASH3A UBE2D3 UBE2K UBE2L3 UBXN4 UGT2B15 UGT2B17 UMPS USP1 USP34 USP9Y VAMP3 VAMP5 VCAM1 VCAN VSIG4 WDR76 XRCC6 YEATS4 ZC3H15 ZFR ZNF160 ZNF205 ZSWIM8
